Paper: PMC8499514
Source: Rummagene, which extracts columns of genes from supplementary tables. Genes are given as human symbols even where the study used another organism, and not in the table's order.

Column: 13287_2021_2601_MOESM1_ESM.xlsx-VIS-proximal_genes-ensembl_gene_id
Caption: analysis workflow: For VIS sequencing, we followed the procedures described in our previous publication [**1**]  Additional file 1. Supplementary data
Genes (632): AATF, ABCF1, ABHD17A, ABL1, ACACA, ACBD6, ACTN4, ADD1, ADGRE2, ADK, AGO3, AGPAT2, AHCYL2, AHNAK, AK2, AK9, AKAP8L, AMMECR1, ANGPTL3, ANGPTL6, ANK3, ANKRD11, ANKRD12, ANKRD13C, ANKRD17, ANKRD28, ANO2, AOPEP, AP1M2, AP3D1, ARFGEF2, ARHGAP35, ARHGEF17, ARHGEF9, ARID3A, ARID4B, ARIH1, ARMC10, ARMH3, ARSA, ASCC3, ASH1L, ASXL1, ATAD2, ATAT1, ATF2, ATF6, ATP2B4, ATP5PD, ATP8B2, ATXN10, ATXN3, AUNIP, AUTS2, B3GNT3, B4GALT6, BAHCC1, BANK1, BAX, BLM, BLTP3A, BPTF, BRD4, BRF1, BTBD2, BTRC, BUB1, BUB1B, C15orf61, C19orf25, C19orf44, C1QTNF7, C1S, CACNA1D, CALCOCO2, CAPN1, CAPN7, CAPRIN2, CAPZA1, CARD8, CASC3, CASK, CBL, CC2D2B, CCDC57, CCL25, CCR2, CCR7, CD163L1, CD22, CD33, CDC25A, CDK12, CDKAL1, CDT1, CDYL, CEACAM21, CELSR1, CEP41, CHAF1A, CHD4, CHD7, CHD9, CHEK1, CHIC2, CHKA, CHRM5, CKAP5, CLEC2B, CLEC4E, CLEC9A, CLIP1, CNN2, CNOT4, CNOT6, CNTNAP2, CPNE8, CSNK1D, CTCF, CTNNA1, CTSK, CTTNBP2NL, CYC1, CYLD, CYP4F2, CYTH1, DAG1, DAPK1, DCAF6, DCK, DCTN4, DDX17, DDX42, DDX52, DDX6, DEAF1, DEFB132, DENND1A, DENND1B, DHX8, DISP1, DLG1, DMC1, DNAAF9, DNAH1, DNAJC5, DNMT1, DPY19L2, DST, DTWD2, DUSP6, DYM, DYNC1LI1, DYNC2H1, EBF1, EEIG2, EHMT1, EHMT2, EIF4G3, ELAVL4, ELMO2, ENPP2, ENTR1, EP300, EP400, EPB41, EPB41L3, ERC1, ERCC6L2, ETNK1, EVI5L, EXOC6, EYA3, EYS, FAM117B, FAM120A, FAM13A, FAM168A, FAM185A, FAM193A, FAM234A, FANCA, FARP2, FBXL20, FCHSD2, FILIP1L, FLYWCH2, FNIP1, FOCAD, FOXK2, FSTL5, GBF1, GFI1B, GIGYF2, GJC1, GLCCI1, GLS, GMDS, GNAI1, GNB1, GON4L, GPATCH8, GPR137, GPR161, GPR22, GPRIN3, GPS1, GRIA4, GRIN2D, GTF2F2, GTF3C2, GTF3C6, H2AC6, HAGH, HCFC1, HDAC9, HDGFL3, HELQ, HERC1, HLA-DMB, HLA-DOA, HMG20A, HMOX2, HNRNPR, HORMAD2, HPS4, ICE1, IDE, IFITM10, IFT140, IFT80, IKZF2, IL32, IMMP2L, INPP4B, IP6K1, IQCE, IQSEC1, IRF8, ITCH, ITSN1, JADE2, JAK3, JAM3, JPT1, JPT2, JSRP1, KANK2, KANSL1, KANSL1L, KANSL2, KAT7, KCNQ1, KDM2A, KDM4B, KDM5B, KIAA0232, KIDINS220, KIF15, KIF16B, KIF18A, KIF1B, KIFC1, KLHDC4, KMT5B, KRABD2, KRTAP5-6, L3MBTL4, LCLAT1, LCOR, LDAH, LIAT1, LIMA1, LIN9, LMAN2, LMF1, LMLN, LPP, LRBA, LRRC57, LUC7L, LZTFL1, MACF1, MACO1, MAG, MAP3K11, MAP3K5, MAP4, MAP4K2, MAP4K3, MAP7, MAPK8IP3, MAPKAPK5, MARF1, MAST2, MAST4, MBIP, MBOAT2, MCU, MDC1, MDM4, MED13, MED13L, MEGF8, METTL16, MFSD11, MGLL, MINDY3, MMP16, MORC2, MOV10L1, MPZL2, MRE11, MROH1, MRTFB, MSLN, MTDH, MTF1, MTFMT, MTG1, MTHFD2L, MTMR10, MTMR3, MVB12A, MYH11, MYO5A, MYO9B, NAA11, NAA38, NACC2, NBEAL1, NBPF1, NBPF3, NCAPD3, NCOA2, NCOR1, NDRG3, NELFB, NF1, NFAT5, NFATC3, NFIC, NFYC, NKAIN2, NLK, NOMO1, NOSIP, NOTCH2NLB, NPEPPS, NPLOC4, NPW, NR6A1, NSD3, NSMCE1, NUP188, NUP54, NUP98, ODAD2, OPHN1, P2RX4, PACS1, PAK4, PAN3, PAPOLA, PARP10, PBX3, PCGF3, PCMTD2, PDE4D, PDE4DIP, PEAK1, PECAM1, PEPD, PHF14, PHIP, PHLDB2, PIAS2, PIGG, PIK3C2G, PINX1, PIP5K1A, PITPNB, PKN1, PLA2G4A, PLCB1, PLCH1, PLEK, POGZ, POLE, POU2F1, PPCDC, PPHLN1, PPME1, PPP1R10, PPP1R37, PPP3CB, PPP4R2, PPP6R2, PPP6R3, PRPF8, PRPSAP1, PRRC2A, PRUNE1, PTAR1, PTEN, PTPA, PTPRA, PYM1, RAB11FIP3, RAB1A, RAB5C, RAB6A, RAD50, RAD51B, RAD9A, RALGAPA2, RALGAPB, RANBP2, RAPGEF2, RASA3, RASGEF1B, RASGRP2, RASSF8, RB1, RBFOX2, RBKS, RBL1, RBM26, RBM4, RDH13, RDX, RELA, RERE, RETREG3, REXO1, RFX1, RHBDD1, RIMS2, RIPOR2, RLF, RNASE9, RNF130, RNF212, RNF213, RNF24, ROCK2, RPL28, RPS10-NUDT3, RPS6KA5, RREB1, RSPO2, RSRC1, RTN3, RTN4, RUNX1, RUSC2, RUVBL2, S100PBP, SAFB2, SAP30BP, SBNO2, SCAF11, SCAP, SCAPER, SCARF1, SCMH1, SDHB, SEC14L1, SEMA3D, SEMA6A, SEPTIN1, SEPTIN2, SEPTIN7, SEPTIN9, SERTAD2, SESN2, SETBP1, SETX, SF3B1, SHPRH, SHQ1, SIK3, SIPA1, SKAP1, SKIC3, SLAMF1, SLBP, SLC12A9, SLC25A20, SLC2A5, SLC3A2, SLC44A2, SLC6A16, SLC71A1, SLC9D1, SLX4IP, SMAD2, SMARCA4, SMARCC1, SMCO4, SMG6, SMIM7, SMPDL3B, SMURF2, SMYD4, SNRNP70, SNX1, SNX8, SP1, SPATS2, SPG7, SPIDR, SPOP, SPPL3, SPTAN1, SRP68, SRPK2, SS18, SSH2, ST13, STAG1, STIM1, STK38, STK4, STRN, STX12, STX5, STX8, SUPT3H, SYNRG, SYT1, SYT14, TANC2, TANGO6, TBC1D16, TBC1D5, TBCD, TC2N, TCF12, TCF15, TCF3, TCTN3, TDG, TDRD9, TEAD2, TENT4B, TESC, TFRC, THRA, THUMPD2, TIGAR, TIPARP, TM9SF3, TMBIM6, TMCC1, TMEM117, TMEM163, TMEM217B, TMEM219, TMEM50A, TMF1, TNIK, TNPO3, TNRC6B, TNRC6C, TOM1L2, TOP6BL, TRAF3, TRPC4AP, TSBP1, TSC2, TSEN15, TTBK2, TTC28, TTC3, TXNDC11, TXNL1, TYK2, UBAP2, UBAP2L, UBC, UGGT2, UMODL1, UNC13C, UQCC1, USP15, USP24, USP48, VEZT, VPS13B, VPS16, VPS50, WDFY3, WIPF1, WIPF2, WWC3, WWOX, WWP2, XPO6, XPR1, YIPF4, YLPM1, ZBTB20, ZC3H13, ZC3H18, ZC3H8, ZEB2, ZFR2, ZMYM4, ZMYND11, ZNF136, ZNF175, ZNF276, ZNF280B, ZNF34, ZNF432, ZNF440, ZNF490, ZNF521, ZNF529, ZNF559-ZNF177, ZNF563, ZNF584, ZNF594, ZNF611, ZNF718, ZNF764, ZNF784, ZNF841, ZNF91, ZSCAN21, ZWILCH

Column: 13287_2021_2601_MOESM1_ESM.xlsx-VIS-proximal_genes-gene_symbol
Caption: analysis workflow: For VIS sequencing, we followed the procedures described in our previous publication [**1**]  Additional file 1. Supplementary data
Genes (633): AATF, ABCF1, ABHD17A, ABL1, ACACA, ACBD6, ACTN4, ADD1, ADGRE2, ADK, AGO3, AGPAT2, AHCYL2, AHNAK, AK2, AK9, AKAP8L, AMMECR1, ANGPTL3, ANGPTL6, ANK3, ANKRD11, ANKRD12, ANKRD13C, ANKRD17, ANKRD28, ANO2, AOPEP, AP1M2, AP3D1, ARFGEF2, ARHGAP35, ARHGEF17, ARHGEF9, ARID3A, ARID4B, ARIH1, ARMC10, ARMH3, ARSA, ASCC3, ASH1L, ASXL1, ATAD2, ATAT1, ATF2, ATF6, ATP2B4, ATP5PD, ATP8B2, ATXN10, ATXN3, AUNIP, AUTS2, B3GNT3, B4GALT6, BAHCC1, BANK1, BAX, BLM, BLTP3A, BPTF, BRD4, BRF1, BTBD2, BTRC, BUB1, BUB1B, C15orf61, C19orf25, C19orf44, C1QTNF7, C1S, CACNA1D, CALCOCO2, CAPN1, CAPN7, CAPRIN2, CAPZA1, CARD8, CASC3, CASK, CBL, CC2D2B, CCDC57, CCL25, CCR2, CCR7, CD163L1, CD22, CD33, CDC25A, CDK12, CDKAL1, CDT1, CDYL, CEACAM21, CELSR1, CEP41, CHAF1A, CHD4, CHD7, CHD9, CHEK1, CHIC2, CHKA, CHRM5, CKAP5, CLEC2B, CLEC4E, CLEC9A, CLIP1, CNN2, CNOT4, CNOT6, CNTNAP2, CPNE8, CSNK1D, CTCF, CTNNA1, CTSK, CTTNBP2NL, CYC1, CYLD, CYP4F2, CYTH1, DAG1, DAPK1, DCAF6, DCK, DCTN4, DDX17, DDX42, DDX52, DDX6, DEAF1, DEFB132, DENND1A, DENND1B, DHX8, DISP1, DLG1, DMC1, DNAAF9, DNAH1, DNAJC5, DNMT1, DPY19L2, DST, DTWD2, DUSP6, DYM, DYNC1LI1, DYNC2H1, EBF1, EEIG2, EHMT1, EHMT2, EIF4G3, ELAVL4, ELMO2, ENPP2, ENTR1, EP300, EP400, EPB41, EPB41L3, ERC1, ERCC6L2, ETNK1, EVI5L, EXOC6, EYA3, EYS, FAM117B, FAM120A, FAM13A, FAM168A, FAM185A, FAM193A, FAM234A, FANCA, FARP2, FBXL20, FCHSD2, FILIP1L, FLYWCH2, FNIP1, FOCAD, FOXK2, FSTL5, GBF1, GFI1B, GIGYF2, GJC1, GLCCI1, GLS, GMDS, GNAI1, GNB1, GON4L, GPATCH8, GPR137, GPR161, GPR22, GPRIN3, GPS1, GRIA4, GRIN2D, GTF2F2, GTF3C2, GTF3C6, H2AC6, HAGH, HCFC1, HDAC9, HDGFL3, HELQ, HERC1, HLA-DMB, HLA-DOA, HMG20A, HMOX2, HNRNPR, HORMAD2, HPS4, ICE1, IDE, IFITM10, IFT140, IFT80, IKZF2, IL32, IMMP2L, INPP4B, IP6K1, IQCE, IQSEC1, IRF8, ITCH, ITSN1, JADE2, JAK3, JAM3, JPT1, JPT2, JSRP1, KANK2, KANSL1, KANSL1L, KANSL2, KAT7, KCNQ1, KDM2A, KDM4B, KDM5B, KIAA0232, KIDINS220, KIF15, KIF16B, KIF18A, KIF1B, KIFC1, KLHDC4, KMT5B, KRABD2, KRTAP5-6, L3MBTL4, LCLAT1, LCOR, LDAH, LIAT1, LIMA1, LIN9, LMAN2, LMF1, LMLN, LPP, LRBA, LRRC57, LUC7L, LZTFL1, MACF1, MACO1, MAG, MAP3K11, MAP3K5, MAP4, MAP4K2, MAP4K3, MAP7, MAPK8IP3, MAPKAPK5, MARF1, MAST2, MAST4, MBIP, MBOAT2, MCU, MDC1, MDM4, MED13, MED13L, MEGF8, METTL16, MFSD11, MGLL, MINDY3, MMP16, MORC2, MOV10L1, MPZL2, MRE11, MROH1, MRTFB, MSLN, MTDH, MTF1, MTFMT, MTG1, MTHFD2L, MTMR10, MTMR3, MVB12A, MYH11, MYO5A, MYO9B, NAA11, NAA38, NACC2, NBEAL1, NBPF1, NBPF3, NCAPD3, NCOA2, NCOR1, NDRG3, NELFB, NF1, NFAT5, NFATC3, NFIC, NFYC, NKAIN2, NLK, NOMO1, NOSIP, NOTCH2NLB, NPEPPS, NPLOC4, NPW, NR6A1, NSD3, NSMCE1, NUP188, NUP54, NUP98, ODAD2, OPHN1, ORAI1, P2RX4, PACS1, PAK4, PAN3, PAPOLA, PARP10, PBX3, PCGF3, PCMTD2, PDE4D, PDE4DIP, PEAK1, PECAM1, PEPD, PHF14, PHIP, PHLDB2, PIAS2, PIGG, PIK3C2G, PINX1, PIP5K1A, PITPNB, PKN1, PLA2G4A, PLCB1, PLCH1, PLEK, POGZ, POLE, POU2F1, PPCDC, PPHLN1, PPIAL4C, PPME1, PPP1R10, PPP1R37, PPP3CB, PPP4R2, PPP6R2, PPP6R3, PRPF8, PRPSAP1, PRRC2A, PRUNE1, PTAR1, PTEN, PTPA, PTPRA, PYM1, RAB11FIP3, RAB1A, RAB5C, RAB6A, RAD50, RAD51B, RAD9A, RALGAPA2, RALGAPB, RANBP2, RAPGEF2, RASA3, RASGEF1B, RASGRP2, RASSF8, RB1, RBFOX2, RBKS, RBL1, RBM26, RBM4, RDH13, RDX, RELA, RERE, RETREG3, REXO1, RFX1, RHBDD1, RIMS2, RIPOR2, RLF, RNASE9, RNF130, RNF212, RNF213, RNF24, ROCK2, RPL28, RPS10-NUDT3, RPS6KA5, RREB1, RSPO2, RSRC1, RTN3, RTN4, RUNX1, RUSC2, RUVBL2, S100PBP, SAFB2, SAP30BP, SBNO2, SCAF11, SCAP, SCAPER, SCARF1, SCMH1, SDHB, SEC14L1, SEMA3D, SEMA6A, SEPTIN1, SEPTIN2, SEPTIN7, SEPTIN9, SERTAD2, SESN2, SETBP1, SETX, SF3B1, SHPRH, SHQ1, SIK3, SIPA1, SKAP1, SKIC3, SLAMF1, SLBP, SLC12A9, SLC25A20, SLC2A5, SLC3A2, SLC44A2, SLC6A16, SLC71A1, SLC9D1, SLX4IP, SMAD2, SMARCA4, SMARCC1, SMCO4, SMG6, SMIM7, SMPDL3B, SMURF2, SMYD4, SNRNP70, SNX1, SNX8, SP1, SPATS2, SPG7, SPIDR, SPOP, SPPL3, SPTAN1, SRP68, SRPK2, SS18, SSH2, ST13, STAG1, STIM1, STK38, STK4, STRN, STX12, STX5, STX8, SUPT3H, SYNRG, SYT1, SYT14, TANC2, TANGO6, TBC1D16, TBC1D5, TBCD, TC2N, TCF12, TCF15, TCF3, TCTN3, TDG, TDRD9, TEAD2, TENT4B, TESC, TFRC, THRA, THUMPD2, TIGAR, TIPARP, TM9SF3, TMBIM6, TMCC1, TMEM117, TMEM163, TMEM219, TMEM50A, TMF1, TNIK, TNPO3, TNRC6B, TNRC6C, TOM1L2, TOP6BL, TRAF3, TRPC4AP, TSBP1, TSC2, TSEN15, TTBK2, TTC28, TTC3, TXNDC11, TXNL1, TYK2, UBAP2, UBAP2L, UBC, UGGT2, UMODL1, UNC13C, UQCC1, USP15, USP24, USP48, VEZT, VPS13B, VPS16, VPS50, WDFY3, WIPF1, WIPF2, WWC3, WWOX, WWP2, XPO6, XPR1, YIPF4, YLPM1, ZBTB20, ZC3H13, ZC3H18, ZC3H8, ZEB2, ZFR2, ZMYM4, ZMYND11, ZNF136, ZNF175, ZNF276, ZNF280B, ZNF34, ZNF432, ZNF440, ZNF490, ZNF521, ZNF529, ZNF559-ZNF177, ZNF563, ZNF584, ZNF594, ZNF611, ZNF718, ZNF764, ZNF784, ZNF841, ZNF91, ZSCAN21, ZWILCH
